Paper: PMC6657027
Gene lists read by software from the paper's tables and supplementary files (Rummagene). Names were converted to human gene symbols, whatever the organism studied; row order is not kept.

Column: 12920_2019_543_MOESM5_ESM.xlsx-S4-Protein
Caption: identified 420 genetic variants overlapping with 402 PTM sites on 276 proteins (Additional file **5**)  Disease SNPs overlapping with PTM sites. (XLSX 85 kb)
Genes (235): AAAS, AARS1, ABCC8, ACAD9, ACADVL, ACO2, ACTA1, ACTA2, ACTG1, ACTN4, ACY1, ADA, ADSL, AHCY, ALDH3A2, ALK, ANG, ANTXR2, APC, ASAH1, ASS1, ATG16L1, ATP1A3, ATP7B, B3GALT6, BAG3, BBS12, BCHE, BCS1L, BEST1, BICD2, BMP15, BMPR2, BRAF, BRF1, BTD, CBS, CCND2, CDC42, CDKN1C, CFTR, CHN1, COL1A2, COL6A1, CPOX, CPS1, CSNK2A1, CTNNB1, CTSC, CUL3, CYBB, CYP11B1, CYP17A1, DDX3X, DES, DHCR7, DIABLO, DLD, DNA2, DNM2, DNMT3B, DPM1, DUSP6, DYNC1H1, DYNC2LI1, EARS2, ELAC2, F11, F12, F7, F8, FAM111A, FANCA, FAS, FBN1, FGF23, FGFR2, FLNC, FOXL2, G6PD, GAA, GATM, GBA1, GCDH, GDNF, GFAP, GIGYF2, GJA1, GJB2, GK, GLRA1, GMPPB, GNPTAB, HADHB, HINT1, HOXD13, HPRT1, HSD3B2, HSPA9, IL21R, IRF6, ITGB3, JPH2, JUP, KCNB1, KCNE1, KCNH2, KCNJ1, KCNJ18, KCNQ1, KLHL3, KRT1, KRT10, KRT14, KRT17, KRT5, L1CAM, LDHB, LDLR, LEFTY2, LRRK2, LZTR1, MAF, MAT1A, MATN3, MCCC1, MCCC2, MCFD2, MECOM, MECP2, MEFV, MITF, MLH1, MMUT, MPI, MSH2, MTMR14, MYBPC3, MYH7, MYH9, MYLK, NANS, NF1, NLRP3, NOP10, NRL, OAT, OPA1, ORC6, OTC, OTULIN, PAH, PANK2, PDE3A, PDE4D, PDE6B, PDHA1, PER2, PGAM2, PGM1, PIGW, PINK1, PLOD2, PMP22, PMS2, POLR3A, POMGNT1, PRMT7, PROS1, PRPF3, PTEN, PTH, PURA, RAF1, RDH12, RFX6, RNASEH2A, RNASEH2C, RPE65, RPL21, RPS19, RPS6KA3, RPSA, RUNX2, RYR1, SCN1A, SCN5A, SDHA, SEPSECS, SERPINC1, SERPINI1, SGO1, SH3TC2, SHROOM4, SLC12A3, SLC13A5, SLC22A5, SLC26A3, SLC3A1, SLC52A2, SMARCE1, SOX11, SOX9, SPINT2, SPRY4, SPTA1, SQSTM1, STAT1, TARDBP, TBK1, TBL1XR1, TEK, TENM4, TGFBR1, TGFBR2, TGM1, TK2, TNNI3, TNNT2, TPM1, TPM3, TRPC6, TSC2, TTC7A, TUBA1A, TUBB, TUBB2B, TUBB3, UPF3B, USH2A, VCP, VHL, VPS13B, WFS1, XRCC3

Column: 12920_2019_543_MOESM6_ESM.xlsx-S5A-Protein
Caption: with phosphosites in their wild type form and mimicked them in diseases (Additional file **6**)  Phosphosite-mimicking (A) hotspot mutations and (B) disease SNPs. (C) Disease SNPs on phosphosites mimicking constitutive activation. (XLSX 105 kb)
Genes (9): CYBB, CYP17A1, GFAP, KRT10, KRT14, KRT17, MECP2, OTC, UPF3B

Column: 12920_2019_543_MOESM6_ESM.xlsx-S5B-Protein_Name
Genes (16): BRAF, FAM47C, KRTAP10-2, MB21D2, MLLT10, PIK3CA, PIK3R1, POLR2A, POTEC, RGPD3, RRAD, SF3B1, TXNDC2, VHL, ZNF626, ZNF749

Column: 12920_2019_543_MOESM6_ESM.xlsx-S5C-Protein
Genes (579): AARS1, ABCA1, ABCA12, ABCA3, ABCA4, ABCB4, ABCB6, ABCC6, ABCC8, ABCD1, ACADM, ACADVL, ACAT1, ACO2, ACTB, ACTG2, ACTN4, ACVR1, ADA, ADA2, ADAMTS13, ADD3, ADGRG6, ADK, ADSL, AFG3L2, AGA, AGXT, AHI1, AIRE, ALDH3A2, ALDH5A1, ALDOB, ALG13, ALG3, ALG6, ALG8, ALOX12B, ALPL, ALX4, AMMECR1, AMT, ANG, ANTXR2, APC, APOC3, APOE, AQP5, AR, ARSA, ASAH1, ASNS, ASPA, ASS1, ATM, ATP1A3, ATP2A2, ATP2B3, ATP7B, ATP8B1, AVPR2, B3GALNT2, B4GALT7, B4GAT1, BBS1, BBS4, BCHE, BEST1, BGN, BHLHA9, BMPR1A, BMPR2, BRAF, BRCA1, BRCA2, BRWD3, BTD, C19orf12, CACNA1A, CACNA1F, CACNA1H, CANT1, CAV3, CBL, CBS, CD40LG, CDKN1C, CDON, CENPE, CFB, CFI, CFP, CFTR, CLCN1, CLCN5, CLCNKB, CLMP, CLN5, CLN6, CNGA3, CNGB3, COCH, COL10A1, COL11A2, COL12A1, COL17A1, COL1A2, COL2A1, COL4A2, COL4A3, COL4A4, COL4A5, COL6A1, COL6A3, COL7A1, COMP, COQ6, COQ7, COQ8A, CORIN, CPN1, CPOX, CPS1, CPT1A, CPT2, CRB1, CRPPA, CRTAP, CRYBB3, CSF1R, CTH, CTNNA3, CTNNB1, CTNS, CTSA, CTSC, CTSK, CYB5R3, CYBB, CYP11A1, CYP11B1, CYP17A1, CYP1B1, CYP21A2, CYP27A1, CYP27B1, CYP4F22, D2HGDH, DCC, DDB2, DDOST, DES, DHCR7, DHDDS, DHODH, DLD, DLL3, DNA2, DNM2, DNMT3A, DSPP, DYNC1H1, DYNC2H1, DYSF, EARS2, EBF3, ECHS1, EDA, EDN1, EGFR, ENO3, ERCC2, ERCC5, ETFDH, EXT1, F10, F11, F7, F8, F9, FAH, FAM111B, FAM20A, FAM20C, FANCA, FBLN5, FBN1, FGB, FGF8, FGFR1, FGFR2, FGFR3, FKRP, FKTN, FLNA, FLNB, FLVCR1, FOXE3, FOXL2, FZD4, G6PC1, G6PD, GAA, GABRA1, GALC, GALE, GALNS, GALT, GAMT, GATA6, GBA1, GCDH, GCH1, GCM2, GCNT2, GDF1, GDF6, GFAP, GHRHR, GHSR, GIPC3, GJA1, GJA3, GJA8, GJB2, GJB3, GJB4, GJB6, GJC2, GK, GLA, GLDC, GLDN, GLRA1, GLRB, GLUD1, GMPPA, GNE, GNRHR, GPR143, GPR179, GREM2, GRK1, GRN, GSS, GYS2, HABP2, HADHA, HADHB, HAMP, HBB, HCN1, HEPACAM, HERC1, HEXA, HINT1, HJV, HLCS, HMBS, HNMT, HOXB13, HPRT1, HR, HRG, HSD17B10, HSD17B3, HSD3B2, HSF4, HSPB8, IARS1, IDS, IDUA, IFT140, IL2RG, INSR, IRAK4, IRF8, ITGA2B, ITGB3, ITGB4, ITPR1, JAG1, KCNH2, KCNJ1, KCNJ5, KCNK3, KCNN4, KCNQ1, KCNT1, KCNV2, KCTD1, KIF1A, KIF2A, KISS1R, KLHL3, KRT1, KRT10, KRT14, KRT16, KRT17, KRT5, KRT86, L2HGDH, LCAT, LDHB, LDLR, LIG4, LONP1, LPL, LRP5, LYST, MAD2L2, MAN2B1, MAT1A, MATN3, MC4R, MCCC1, MCCC2, MECP2, MECR, MEFV, MEN1, MFSD8, MGAT2, MIPEP, MKKS, MLC1, MLH1, MLH3, MMAA, MMACHC, MME, MMUT, MOCS1, MPDU1, MPV17, MSH2, MSX1, MT-CO1, MT-CYB, MT-ND2, MT-ND5, MTHFR, MTM1, MTPAP, MTR, MTTP, MUTYH, MVK, MYBPC3, MYH3, MYH7, MYLK2, MYO7A, MYOC, MYPN, NAGLU, NAXE, NDP, NDUFAF6, NEXN, NF1, NKX2-5, NMNAT1, NOG, NPC1, NPHP4, NPHS1, NPHS2, NR0B1, NR2E3, OAT, OCA2, OCRL, OPA1, OPA3, OTC, OTOF, OXCT1, PAH, PAK3, PANK2, PAPSS2, PAX3, PAX6, PCARE, PCCB, PCDH15, PCDH19, PDE4D, PEX1, PFKM, PGAM2, PGAP3, PHF6, PHKA2, PHKG2, PIGV, PIK3CA, PINK1, PITX2, PKD1, PKHD1, PKLR, PLA2G6, PMP22, POLG, POLG2, POLH, POLR1C, POLR3A, POLR3B, POMK, POMT2, POP1, POT1, PPOX, PPP1R3A, PPT1, PRF1, PRKCG, PRKN, PROS1, PRPF31, PSEN1, PTEN, PTS, PURA, PYCR1, PYGM, QDPR, RAD51C, RBP4, RBPJ, RDH12, REEP1, REEP2, RFT1, RHAG, ROBO3, RPE65, RPGR, RPGRIP1, RPS19, RS1, RSPH1, RYR1, SAMD9, SC5D, SCN1A, SCN2A, SCN4A, SCN5A, SCN8A, SCN9A, SDHA, SELENON, SERPINC1, SERPING1, SETBP1, SGO1, SH3BP2, SHH, SI, SIX1, SIX3, SKI, SLC12A3, SLC12A5, SLC17A5, SLC19A2, SLC22A5, SLC25A15, SLC25A3, SLC25A38, SLC25A4, SLC25A46, SLC26A2, SLC26A3, SLC26A4, SLC2A1, SLC2A2, SLC34A1, SLC34A3, SLC37A4, SLC38A8, SLC39A4, SLC3A1, SLC40A1, SLC46A1, SLC4A1, SLC4A11, SLC52A2, SLC52A3, SLC5A5, SLC5A7, SLC7A7, SLCO2A1, SLFN14, SMAD4, SMAD9, SMS, SOD1, SOS1, SOX9, SPAST, SPRED1, SPTA1, SPTLC1, SRY, ST3GAL3, STAT1, STK10, STK11, STUB1, STX1B, STXBP1, SUOX, SURF1, SYT14, TACR3, TARDBP, TBC1D24, TBK1, TBL1XR1, TBX18, TCF12, TECTA, TERT, TG, TGDS, TGM1, THAP1, TINF2, TMEM67, TMPRSS6, TNNI3, TNNI3K, TPM1, TPM3, TPO, TPP1, TREX1, TRMU, TRNT1, TRPM4, TSC1, TSC2, TTR, TWNK, TYR, UBA5, UBE2T, UBIAD1, UBR1, UCHL1, UGT1A1, UGT1A4, UMOD, UPB1, UPF3B, UQCC3, UROD, USH2A, VARS2, VCP, VDR, VHL, VPS13B, VWF, WAS, WASHC5, WDR19, WFS1, WNK4, WRN, YARS2, ZFP57, ZIC3

Column: 12920_2019_543_MOESM4_ESM.xlsx-S3-Protein_Name
Caption: and PTM sites to the corresponding protein sequences and investigated the overlap. We found **4**  Hotspot mutations on PTM sites found in the TCGA dataset. (XLSX 55 kb)
Genes (27): ACSM2B, BRAF, CCDC170, CTNNB1, EGFR, FBP1, GRB10, HPS3, KIF18A, MAP2, PCDHA9, PRAMEF2, PSMC4, PUS7, RAF1, REXO2, RFX2, RHOA, SF3B1, SIPA1L1, TANK, TPR, TRPC5, VHL, ZNF267, ZNF479, ZNF563

Column: 12920_2019_543_MOESM8_ESM.xlsx-S6A-Protein_Name
Caption: In the TCGA dataset, Delta-Scansite and MIMP calculated 149 matching rewiring scores for **8**  Delta-Scansite predictions for (A) somatic and (B) germline alterations in flanking regions of PTM sites. (XLSX 105 kb)
Genes (67): AMPH, ARCN1, BRAF, CHD1, CTNNB1, CYP2C19, CYP4F2, DLC1, EFR3A, ERCC6L, FAM161A, FBXW7, GJA1, GPATCH2L, GRK4, INTS7, KIF18A, MTF1, MYH1, PCDHA1, PCNX2, RIMS1, SCAPER, SMAD2, SP3, SPTY2D1, TMEM132D, TRIM67, VHL, ZBTB24, ZEB2, ZFP2, ZFP28, ZNF117, ZNF180, ZNF182, ZNF266, ZNF267, ZNF286A, ZNF333, ZNF354B, ZNF382, ZNF442, ZNF454, ZNF470, ZNF471, ZNF485, ZNF491, ZNF559, ZNF560, ZNF583, ZNF600, ZNF611, ZNF615, ZNF649, ZNF658, ZNF674, ZNF676, ZNF678, ZNF709, ZNF721, ZNF732, ZNF765, ZNF823, ZNF836, ZNF841, ZNF91

Column: 12920_2019_543_MOESM8_ESM.xlsx-S6A-MIMP_Kinase
Genes (19): AKT1, ATM, AURKA, AURKB, CAMK2A, CAMK2G, CDK1, CDK5, CSNK1E, CSNK2A2, GSK3B, MAPK3, PLK1, PRKCA, PRKCB, PRKCD, PRKCG, PRKD1, PRKDC

Column: 12920_2019_543_MOESM8_ESM.xlsx-S6B-Protein_Name
Genes (159): AARS2, ABCA4, ABCC2, ACAD9, ACADVL, ACTA1, ACTA2, ACTB, ACTG1, ACTG2, AICDA, ALB, ALG14, ANK2, APOC2, AQP2, ATM, BBS1, BEST1, BICD2, BRAF, BRCA1, CACNA1H, CBS, CCND2, CDKN1C, CDON, CELSR1, CFTR, CHST6, CHSY1, CLN6, COCH, COL1A2, CPS1, CSTB, CTNNB1, DDX11, DES, DNM2, DPYD, DUSP6, DYNC1H1, EDAR, EEF2, ELAC2, ELP1, F12, FGA, FGFR2, FH, FLNB, FOXL2, FXN, G6PD, GANAB, GATA2, GBA1, GCDH, GFAP, GJA1, GJB1, GJB2, GLUL, HMBS, IARS1, IL2RG, INSR, ITGB2, ITGB3, JPH2, KCNH2, KLHL3, KRT10, KRT14, KRT16, KRT17, KRT5, KRT9, LBR, LDHB, LRRK2, MAB21L2, MATN3, MECP2, MEN1, MFSD8, MTUS1, MYBPC3, MYH7, MYPN, NDST1, NEFL, NHERF1, NKX2-5, NOTCH3, NPHS1, NRL, OPA1, PAFAH1B1, PCARE, PDGFRB, PDHA1, PER2, PGK1, PLOD2, PLPBP, PMM2, PMP22, POLR1C, POU1F1, PPARG, PRDM6, PROKR2, PROS1, PRPS1, PTH, PTS, RAF1, RPS6KA3, RS1, RYR1, SAR1B, SCN5A, SLC12A3, SLC13A5, SLC20A2, SLC22A5, SLC26A4, SLC2A1, SMS, SOD1, SOX10, SPAST, SPRY2, SPTA1, SQSTM1, STAT1, STRA6, TANGO2, TARDBP, TBCD, TCF12, TF, TFAM, TNNI3, TNNT2, TPM3, TPP1, TRPV4, TUBB, TUBB3, TULP1, UBA5, UROD, VHL, WFS1, ZAP70, ZEB2

Column: 12920_2019_543_MOESM8_ESM.xlsx-S6B-MIMP_Kinase
Genes (31): ABL1, ABL2, AKT1, ATM, AURKA, AURKB, CAMK2A, CAMK2G, CDK1, CDK5, CSNK1A1, CSNK1E, CSNK2A1, CSNK2A2, CSNK2B, GSK3A, GSK3B, LCK, MAPK14, MAPK3, PDK1, PDPK1, PLK1, PRKAA2, PRKCA, PRKCB, PRKCD, PRKCG, PRKD1, PRKDC, SRC

Column: 12920_2019_543_MOESM2_ESM.xlsx-S2-Protein_Name
Caption: to proteins with less recurrent mutations (p < 0.01 based on Mann-Whitney-Wilcoxon test) (Fig. **2**)  Hotspot mutations found in the TCGA dataset. (XLSX 152 kb)
Genes (1255): A2M, AACS, ABCA1, ABCA5, ABCA9, ABCB5, ABCC1, ABCC12, ABCC9, ABCF3, ABTB3, ACADS, ACAN, ACE, ACOT2, ACOX1, ACRV1, ACSM1, ACSM2B, ACTA2, ACVR1, ADA, ADAD1, ADAM29, ADAM7, ADAM9, ADAMTS17, ADAMTS18, ADAMTS4, ADAMTS6, ADAMTS8, ADCY2, ADCY8, ADD2, ADD3, ADGB, ADGRB3, ADGRE1, ADGRF4, ADGRG2, ADGRG4, ADGRV1, ADRA1B, ADRA2B, AFF2, AGMO, AGPAT4, AGTR2, AGXT2, AHNAK, AHNAK2, AK8, AKNAD1, ALAS1, AMBN, AMPD1, AMPH, ANK2, ANK3, ANKHD1, ANKLE2, ANKRD36, ANKRD40, ANOS1, ANXA6, APOB, AQP2, AQR, AR, ARCN1, ARHGAP29, ARHGAP35, ARHGEF11, ARHGEF12, ARHGEF33, ASCC3, ASH1L, ASTN2, ASXL2, ATAD2, ATIC, ATM, ATP10A, ATP10B, ATP10D, ATP2A1, ATP2C1, ATP6V0A4, ATP9A, ATPSCKMT, ATRNL1, AVL9, AVPR1B, B4GALNT4, BACH1, BAIAP2L1, BBS2, BCOR, BICC1, BIRC6, BMERB1, BMP3, BMP6, BMP7, BMPER, BNC2, BPIFB4, BRAF, BRD10, BRINP2, BRINP3, BRPF1, BTBD7, BTN3A2, BTNL8, BTRC, C10orf71, C10orf90, C1orf141, C1orf198, C2CD5, C3orf62, C3orf70, C6, CACNA1B, CACNA1C, CACNA1E, CADPS, CAGE1, CAMSAP1, CAMTA1, CAPN5, CAPRIN2, CARM1, CASC3, CATSPER1, CATSPERD, CBLL2, CBLN1, CC2D2A, CCDC102B, CCDC120, CCDC141, CCDC144A, CCDC15, CCDC150, CCDC170, CCDC74A, CCDC82, CCDC83, CCNI, CCNT2, CCZ1, CD163L1, CD1E, CD226, CD3D, CD44, CD55, CD5L, CDC14B, CDC20B, CDC5L, CDC7, CDH1, CDH11, CDH12, CEACAM5, CELF4, CELSR1, CENPE, CENPN, CEP126, CEP128, CEP135, CEP162, CEP44, CEP89, CERKL, CERS3, CFAP44, CFAP57, CFAP61, CFAP77, CHD1, CHD4, CHST1, CHST11, CIITA, CKMT2, CLCN5, CLSTN1, CLSTN3, CMAS, CNBD1, CNGA4, CNPY1, CNR1, CNTN4, CNTNAP2, CNTNAP5, COL12A1, COL14A1, COL4A6, COL5A1, COL6A3, COL6A6, COL7A1, COL9A1, COPB1, CPA6, CPED1, CPLX4, CPSF4, CRB1, CRISPLD1, CROCC, CRX, CSDE1, CSF3R, CSMD3, CTDNEP1, CTNNAL1, CTNNB1, CTSS, CTTNBP2, CUL1, CWC27, CXCR2, CYLC2, CYP1A2, CYP2C19, CYP2D6, CYP4A11, CYP4F2, CYP7A1, CYP7B1, DBF4B, DCAF12L2, DCAF4L1, DCAF8L1, DCDC1, DCN, DCP1B, DCPS, DCT, DDC, DDX11, DECR1, DENND11, DENND3, DENND4A, DENND4C, DGKB, DHCR7, DHX36, DHX9, DIS3, DISP1, DKK2, DLC1, DLG2, DLG5, DLGAP2, DMD, DNAH10, DNAH3, DNAH5, DNAH7, DNAH8, DNAH9, DNAJC13, DNMT1, DNMT3A, DOCK1, DOCK10, DOCK2, DOCK3, DOCK5, DOP1B, DPP8, DPY19L2, DRC7, DSG4, DTX1, DYNC2H1, DYRK4, E2F7, ECM1, EDARADD, EDNRB, EEF2K, EFCAB5, EFCAB6, EFHB, EFR3A, EGFR, EHBP1, EHBP1L1, EHD3, EID3, ELOA2, EMILIN2, EML3, EMSY, EP300, EPHX4, ERBB2, ERBB3, ERC2, ERCC2, ERCC3, ERCC6L, ESCO1, ETNK2, ETV1, EXOC1, EXOC6, EYA2, EZH2, F10, F13A1, F13B, FAM111A, FAM124B, FAM135B, FAM161A, FAM171B, FAM227B, FAM47A, FAM47B, FAM47C, FAM8A1, FAM90A1, FAM91A1, FANCD2, FARP1, FAT2, FAT3, FAT4, FBLN2, FBN2, FBN3, FBP1, FBXO32, FBXW7, FCN1, FERRY3, FGA, FGD5, FGD6, FGFR2, FGFR3, FHDC1, FHOD3, FLG, FLRT2, FLT3, FMNL3, FMR1NB, FN1, FNBP1L, FNDC1, FNDC7, FOLH1, FOXA1, FOXK1, FOXQ1, FRMPD1, FRY, FRYL, FSCN3, FZD6, GABRA3, GABRA4, GABRA5, GABRA6, GABRG2, GABRR3, GAL3ST1, GALNT11, GALNT15, GALNT16, GAS7, GATA3, GCNA, GEN1, GFAP, GGA2, GGT1, GH2, GIGYF2, GJA1, GJB3, GJC3, GLP2R, GLRA3, GLYAT, GMPPB, GNPTAB, GOLGA6L19, GON4L, GP2, GPAT2, GPATCH2L, GPLD1, GPR107, GPR158, GPR32, GPRC5A, GPRIN2, GRB10, GRIN1, GRIN3A, GRK4, GRTP1, GSK3A, GUCY2F, HACL2, HAND2, HARS1, HCN1, HCRTR2, HDAC9, HEATR4, HECW2, HEPHL1, HERC6, HEXD, HIPK1, HLCS, HMCN1, HMGCS1, HOXA1, HPS3, HPSE, HPSE2, HRG, HS3ST2, HS3ST5, HS6ST1, HSPA12A, HSPA4L, HTRA3, HYDIN, IAPP, IDH1, IDH2, IFNA10, IFT140, IFT172, IFT43, IGF2R, IGFBP1, IGSF1, IHO1, IKBIP, IKZF5, IL17RA, IL3, IL5RA, INPP4B, INPPL1, INTS7, INTU, IPO9, IQCF2, IREB2, IRF2, IRX6, ISLR2, ITGA2B, ITGA4, ITGAX, ITGB1, ITIH3, ITK, ITM2C, JAK1, JAKMIP2, KAT6B, KATNIP, KBTBD7, KCMF1, KCNH2, KCNH5, KCNH6, KCNJ5, KCNMB2, KCNN3, KCNQ5, KCTD18, KCTD21, KCTD9, KDM2A, KDM4C, KDM5B, KEAP1, KEL, KHDC4, KIDINS220, KIF14, KIF16B, KIF17, KIF18A, KIF20B, KIF21B, KIF23, KIF27, KIF2B, KIF2C, KIF5A, KIF9, KLF5, KLHL13, KLHL14, KLHL24, KLHL28, KLHL5, KLK4, KLK6, KLK8, KMT2E, KNSTRN, KPNA4, KRT15, KRT27, KRTAP1-1, KRTAP10-2, KRTAP4-11, KRTAP4-8, KRTAP4-9, KRTAP5-5, KYAT3, LACTB, LAMB1, LAMB3, LATS2, LCA5, LDAH, LECT2, LEO1, LGALS1, LGALS3BP, LGALS4, LIFR, LINGO1, LPAR1, LRBA, LRCH2, LRP11, LRP1B, LRP2, LRP6, LRRC66, LRRC7, LRRC74A, LRRD1, LSAMP, LSM11, LUM, LYST, MACF1, MADCAM1, MAN2A1, MAN2B1, MAP1B, MAP2, MAP2K3, MAP2K4, MAP3K1, MAPK1, MARCO, MARK3, MARVELD2, MAX, MB21D2, MBD6, MBNL2, MBOAT2, MC5R, MCF2L2, MDN1, MED12, MED12L, MEGF10, METTL14, METTL6, MFAP5, MFF, MFGE8, MGAM, MGAT5, MGST1, MICAL2, MISP, MKLN1, MLLT10, MLLT11, MMP3, MMRN1, MOCOS, MORC1, MR1, MROH2B, MRPL47, MRPL49, MS4A4A, MS4A8, MSH4, MSRB2, MTCL3, MTF1, MTREX, MTRR, MTX3, MUC16, MUC17, MUC20, MUC7, MYBPC2, MYH1, MYH2, MYH3, MYH7, MYH8, MYLK, MYO1D, MYO3A, MYO3B, MYO9A, MYOT, MYT1, NAALADL1, NAB2, NALCN, NALF2, NAPSA, NAV3, NBPF10, NCAM2, NCOA7, NCR1, NDST3, NEFM, NEK11, NEUROD6, NFATC2, NHEJ1, NIPBL, NLGN1, NLGN3, NLRC4, NLRP11, NLRP13, NLRP4, NLRP6, NLRP9, NMD3, NMUR2, NNMT, NOP56, NOS1, NPAT, NPEPPS, NPIPA5, NPR3, NPY1R, NR0B1, NRAP, NRF1, NSFL1C, NSMCE1, NT5C2, NTN4, NUF2, NUP93, NUTM2F, NWD1, OAS3, OCA2, OGDHL, OMA1, OR10A6, OR10G3, OR11G2, OR1S2, OR2A5, OR2D2, OR2G6, OR2L3, OR2M5, OR2T12, OR4A47, OR4C12, OR4C16, OR4M2, OR51A7, OR5AC2, OR5AK2, OR5D13, OR5D18, OR5M11, OR5M3, OR5P2, OR6B3, OR6C1, OR6K6, OR6N2, OR7D2, OR8B8, OR8D2, OR8J3, OR9A2, OSBPL10, OSBPL6, OTOF, OTUD4, OXR1, PALD1, PAN3, PAPOLB, PAPSS1, PARP4, PARVG, PASK, PAX1, PBX2, PC, PCCA, PCDH17, PCDH19, PCDHA1, PCDHA10, PCDHA11, PCDHA12, PCDHA13, PCDHA2, PCDHA4, PCDHA7, PCDHA9, PCDHAC2, PCDHB12, PCDHB13, PCDHB15, PCDHB2, PCDHB5, PCDHB7, PCDHB8, PCDHGA5, PCDHGA6, PCDHGA7, PCDHGA8, PCDHGB4, PCDHGB6, PCMTD1, PCNX2, PDE3B, PDE4DIP, PDE5A, PDE7B, PDHA2, PDPR, PDZRN4, PER3, PEX5L, PGAP1, PGAP2, PGBD1, PGM5, PGPEP1L, PHACTR3, PHLDA1, PI3, PIAS2, PIK3C3, PIK3CA, PIK3CB, PIK3CG, PIK3R1, PIK3R2, PKHD1L1, PLA2G3, PLA2R1, PLEKHG1, PLP1, PLPPR4, PLVAP, PLXNA1, PLXNC1, PMEL, PNPLA7, PODNL1, POLE, POLQ, POLR2A, POLR3B, POM121L12, PON1, POPDC3, POSTN, POTEC, POTEE, POTEF, POTEG, POTEM, PPIL1, PPP1R12B, PPP1R3A, PPP2R1A, PPP2R3B, PRAMEF11, PRAMEF2, PRAMEF4, PRB3, PRDM9, PREX1, PREX2, PRKCG, PRKCI, PRR16, PRR23B, PRRX1, PSD3, PSMC3IP, PSMC4, PSME4, PSPH, PTEN, PTER, PTH2, PTH2R, PTPN12, PTPRA, PTPRD, PTPRF, PTPRT, PTPRU, PTPRZ1, PUS3, PUS7, PXDN, PZP, RAB3GAP1, RABGAP1, RAE1, RAF1, RAI2, RALYL, RAMP3, RANBP2, RANBP6, RAPGEF1, RAPGEF2, RARS2, RASGRF1, RASGRP3, RBFOX2, RBM39, RCBTB1, RCOR2, RCOR3, RECQL, REG1A, RELN, REXO2, RFPL1, RFX2, RFX6, RGPD3, RGS9, RHEB, RHOA, RIC1, RIMBP2, RIMS1, RIMS2, RIT1, RLIM, RND3, RNF130, RNF43, RO60, ROBO1, ROBO2, ROS1, RPIA, RPL26L1, RPL39, RPS6KA6, RRAD, RRAGC, RSBN1, RSPH10B, RTL5, RUSC1, RXFP1, RXFP3, RXRA, RYR1, RYR3, S100A8, SACK1B, SACS, SAFB2, SALL1, SAMD3, SAMD9, SAP30, SATB2, SAXO2, SCAF4, SCAPER, SCARF1, SCFD2, SCGB2B2, SCML4, SCN11A, SCN3A, SCN5A, SDC1, SDHA, SDK1, SELP, SEMA3A, SEMA3C, SEMA3D, SEMA4D, SEMA6C, SEMG1, SENP7, SEPHS1, SERPINB11, SETD4, SEZ6L, SF3B1, SFRP4, SFSWAP, SGSM1, SH3RF2, SHB, SHBG, SHC1, SIAE, SIAH2, SIPA1L1, SIRPB2, SIX1, SIX6, SLC12A2, SLC12A9, SLC16A14, SLC17A9, SLC22A15, SLC22A16, SLC24A1, SLC24A3, SLC25A12, SLC25A3, SLC25A48, SLC26A9, SLC30A8, SLC30A9, SLC32A1, SLC35G5, SLC39A10, SLC4A4, SLC6A1, SLC7A14, SLC7A2, SLC8A2, SLC9A4, SLC9C2, SLCO4A1, SLCO6A1, SLITRK3, SLITRK4, SLITRK6, SMAD2, SMAD4, SMARCA4, SMARCC2, SMCO3, SMCR8, SMG8, SNAP25, SNX32, SOCS2, SOCS5, SOHLH2, SORBS1, SORL1, SOS1, SOX17, SP3, SPANXD, SPARCL1, SPART, SPATA31A6, SPECC1, SPINT1, SPOP, SPTA1, SPTBN1, SPTLC3, SPTY2D1, SRSF5, SST, SSTR4, ST6GAL2, ST7, STAG1, STIL, STN1, STRIP2, STXBP1, STXBP2, STXBP6, SUCO, SULT1C4, SULT1E1, SUN3, SUPT6H, SUSD1, SYCP2, SYNE1, SYT3, SYT4, SYT6, TAAR5, TAB1, TAF1, TAF1B, TAF1L, TALDO1, TANK, TBC1D9, TBX21, TBX5, TBXAS1, TCAIM, TCHP, TDRD3, TDRD7, TECTA, TECTB, TEK, TENM4, TENT5D, TES, TEX35, THADA, THAP5, TINAG, TLR4, TLR7, TM2D3, TM9SF2, TMEM11, TMEM132D, TMEM161B, TMEM247, TMEM255B, TMEM53, TMEM82, TMPRSS11F, TMPRSS3, TMPRSS4, TMTC1, TMTC2, TMTC4, TNC, TNFRSF10C, TNFRSF19, TNIP3, TNR, TOGARAM1, TOX, TPO, TPR, TPSD1, TPST2, TPTE, TPTE2, TRA2B, TRANK1, TRIM22, TRIM23, TRIM3, TRIM43, TRIM59, TRIM67, TRIM9, TRO, TRPC5, TRPV5, TSC22D2, TSHZ2, TSSK1B, TTI1, TTLL7, TUBA3E, TULP4, TXNDC2, TXNL1, U2AF1, UBE3B, UBP1, UBQLN2, UGT2B10, UGT3A1, UGT3A2, UGT8, UMOD, UNC13A, UNC13B, UNC45B, UPF2, UQCRFS1, USF1, USH2A, USP12, USP16, USP25, USP26, USP29, USP32, USP33, USP34, USP9X, VCAN, VGLL3, VHL, VIT, VMA12, VPS13B, VPS13C, VPS50, VTI1B, VWF, WARS2, WBP4, WDFY3, WDR13, WDR3, WIPI1, WWP2, XAB2, XKR6, XYLT1, YTHDC2, ZBTB24, ZBTB3, ZBTB7C, ZC3H13, ZC3H4, ZCCHC7, ZCWPW2, ZDHHC4, ZEB2, ZFHX4, ZFP2, ZFP28, ZFP3, ZFP42, ZFPM2, ZFYVE1, ZFYVE26, ZHX3, ZIM3, ZMAT3, ZNF101, ZNF117, ZNF180, ZNF181, ZNF182, ZNF195, ZNF217, ZNF236, ZNF254, ZNF257, ZNF263, ZNF266, ZNF267, ZNF268, ZNF28, ZNF280B, ZNF283, ZNF286A, ZNF292, ZNF32, ZNF333, ZNF334, ZNF354B, ZNF382, ZNF385B, ZNF429, ZNF43, ZNF439, ZNF441, ZNF442, ZNF454, ZNF470, ZNF471, ZNF479, ZNF485, ZNF488, ZNF491, ZNF502, ZNF527, ZNF528, ZNF559, ZNF560, ZNF563, ZNF57, ZNF578, ZNF583, ZNF594, ZNF600, ZNF607, ZNF610, ZNF611, ZNF614, ZNF615, ZNF626, ZNF649, ZNF652, ZNF658, ZNF674, ZNF675, ZNF676, ZNF678, ZNF7, ZNF709, ZNF721, ZNF732, ZNF749, ZNF75A, ZNF765, ZNF766, ZNF780A, ZNF799, ZNF81, ZNF814, ZNF823, ZNF836, ZNF841, ZNF844, ZNF846, ZNF91, ZNF98, ZNRF3, ZPBP, ZSCAN25, ZSCAN29
